Paper: PMC10264401
Gene lists read by software from the paper's tables and supplementary files (Rummagene). Names were converted to human gene symbols, whatever the organism studied; row order is not kept.

Column: 41467_2023_38238_MOESM12_ESM.xlsx-Supplementary_Data_9b-Supplementary_Data_9b_SAS_and_MAS_gene_signatures_GO_terms_and_overlap_of_genes
Caption: SAS-1low-MAS-1low profiles and highest in persons with the SAS-1low-MAS-1high profile (Fig. 8a; Supplementary Data **9e**)  Supplementary Data 9
Genes (273): TRIM25, IGFBP2, CCR4, MX1, ENPP2, C1QC, PLSCR4, SERPING1, AK4, ICOS, CRISP3, TLR3, CD164, ALPL, CD3G, FPR2, TNFRSF25, CLEC7A, TRAT1, LIF, HDAC4, TNFSF13B, CXCR5, H2BC5, MYD88, ADAM9, GCH1, SIGLEC14, APOBEC3B, GAD1, IFI6, SRPK1, TNFSF10, FAS, IFIH1, CGAS, CHIT1, C2, PTGDR2, CD5, TRIM5, C1QA, IL18RAP, PLCG1, HLA-DQA1, TLR1, TLR5, IL18R1, AOC1, LY96, EIF2AK2, CLU, IL1R2, CASP1, CD3D, OAS1, PPBP, FCAR, TLR2, AQP9, TNFSF8, PARP4, JCHAIN, CASP3, IL10, BPI, TRIM21, ZC3HAV1, TLR10, CCL2, HMGB2, SLC1A3, ATP1B2, OAS3, DEFA3, FCGR3B, OAS2, SOD2, PIK3CA, TIMP4, CXCL10, SELL, JAK2, AQP1, IL10RB, CD274, LYN, S100A9, NCF2, IFNAR1, ASS1, MX2, FECH, DDX60, ANXA1, C3AR1, OLR1, NLRC4, NOD2, INHBA, LGALS9, FCGR2B, CYBB, NRAS, IRAK3, S100A8, KIR2DS4, IFI16, CCL4L2, PELI1, TLR6, SLC7A11, CAPZA1, DPP4, GGH, ADAR, STAT1, PTEN, C1QB, GBP2, MGST1, SRP72, CD27, IRF7, CDC73, FCGR1A, CD28, MMP1, PDCD1LG2, IL1RN, MAPK14, CD40LG, SIGLEC16, TLR8, MERTK, CSF2RB, XPO1, SAMHD1, IFIT5, H2BC12, CD36, MAP2K6, ETS1, MR1, PPARG, TRIM22, HAVCR2, ABCA1, GAS6, DEFB1, HLA-DRB5, NGFR, MAOB, IFITM3, APOBEC3A_B, TRIB1, CHUK, SMTNL1, ABCG2, NAIP, CD55, HSP90AA1, IL27, SOS1, GPR183, LCN2, AXL, CR1, MPO, ITK, FCER1G, TBK1, IL1B, TFPI, TIMP2, ACTC1, DHX58, STAR, VAV3, CLEC5A, APOL1, PTX3, MDK, ITGB3, SERPINE1, BMX, GPER1, CCR7, ANG, HERC5, TNFAIP3, RIGI, CLEC4E, OSM, DEFA4, IL1R1, SNCA, AIM2, APOBEC3F, CD300E, CEACAM6, S100A12, ZBP1, IL24, REL, CAMP, SLC8A1, CEACAM1, FYB1, SELP, STAP1, BST2, TNFSF15, ADAM17, CCL8, ROCK1, IDO1, PML, RNASE3, FOSL1, TCF7, CTSG, CASP4, RPS27A, OPRM1, CXCL8, CMPK2, FCGR2C, STAT3, C4BPA, TRIM14, TLR7, HRH2, CEACAM8, CDK1, ACSL1, CDKN1A, SUSD2, GBP6, CLEC4D, CCR2, APOBEC3A, ADM, TOP1, RGS1, H2BC21, TRIM6, MAP3K5, CAPZA2, VNN1, C5AR1, ELANE, FN1, TGFA, TNFSF14, VEGFC, TLR4, SLC1A2, CCR1, WFDC1, MS4A2, VPREB3, IL7R, CD177, HLA-DRB1, PKHD1L1, MARCHF1, CD58, ARG1, ABL2, NFIL3, ESAM, AKIRIN2

Column: 41467_2023_38238_MOESM19_ESM.xlsx-Fig_9-Unnamed_2
Genes (18): MS4A2, TNFRSF25, SUSD2, CCR4, CCR7, HLA-DRB1, HLA-DQA1, CXCR5, CD27, ETS1, VPREB3, TCF7, HLA-DRB5, ICOS, CD40LG, IL7R, GPR183, IL24

Column: 41467_2023_38238_MOESM19_ESM.xlsx-Fig_9-Unnamed_12
Genes (16): HMGB2, TLR2, H2BC5, ANG, RNASE3, MYD88, CD36, HAVCR2, TNFSF8, C5AR1, H2BC12, CAMP, TBK1, ADM, ADAM17, H2BC21

Column: 41467_2023_Article_38238.pdf-50-TCF7
Genes (17): CXCR5, CCR7, GPR183, CD40LG, HLA-DRB5, SUSD2, IL7R, IL24, MS4A2, HLA-DRB1, HLA-DQA1, TNFRSF25, ICOS, ETS1, VPREB3, CD27, CCR4

Column: 41467_2023_Article_38238.pdf-50-HIST1H2BF
Genes (14): H2BC12, HMGB2, MYD88, CAMP, ADM, ANG, C5AR1, CD36, RNASE3, ADAM17, H2BC21, TLR2, H2BC5, TNFSF8

Column: 41467_2023_38238_MOESM1_ESM.pdf-11-BACH2
Caption: could be quantified, after controlling for age, sex, and/or level of immune stimulation (Fig. **1**)  Supplementary Information
Genes (5): BTLA, BLNK, BIRC3, BCL11A, CCR6

Column: 41467_2023_38238_MOESM1_ESM.pdf-11-CD22
Caption: could be quantified, after controlling for age, sex, and/or level of immune stimulation (Fig. **1**)  Supplementary Information
Genes (7): CHMP7, CD27, CRTC3, CR2, DPP4, CD28, CDCA7L

Column: 41467_2023_38238_MOESM1_ESM.pdf-11-FAIM3
Caption: could be quantified, after controlling for age, sex, and/or level of immune stimulation (Fig. **1**)  Supplementary Information
Genes (7): FCRL2, HOOK1, HVCN1, HLA-DOB, FCRL1, EEIG1, RETREG1

Column: 41467_2023_38238_MOESM1_ESM.pdf-11-KIAA0748
Caption: could be quantified, after controlling for age, sex, and/or level of immune stimulation (Fig. **1**)  Supplementary Information
Genes (7): MYC, PAQR8, NELL2, P2RX5, LEF1, NT5E, LRRN3

Column: 41467_2023_38238_MOESM1_ESM.pdf-11-RCAN3
Caption: could be quantified, after controlling for age, sex, and/or level of immune stimulation (Fig. **1**)  Supplementary Information
Genes (7): SCML1, SUSD3, SNX9, STAP1, TCF4, STRBP, SLC7A6

Column: 41467_2023_38238_MOESM1_ESM.pdf-12-Unnamed_0
Caption: could be quantified, after controlling for age, sex, and/or level of immune stimulation (Fig. **1**)  Supplementary Information
Genes (6): CCR4, CCR7, CD27, CCL4L2, CXCL8, CD40LG

Column: 41467_2023_38238_MOESM1_ESM.pdf-13-Unnamed_0
Caption: could be quantified, after controlling for age, sex, and/or level of immune stimulation (Fig. **1**)  Supplementary Information
Genes (5): ANG, C5AR1, ADAM17, ADM, CAMP
